Paper: PMC6070530
Gene lists read by software from the paper's tables and supplementary files (Rummagene). Names were converted to human gene symbols, whatever the organism studied; row order is not kept.

Column: 41398_2018_200_MOESM2_ESM.docx-2-Gene
Caption: The primary analysis was performed on BrainSpan exon microarray data (GSE**2**)  Supplementary Tables
Genes (89): SNAP91, CLCN3, FURIN, HCN1, CA8, PTGIS, CACNB2, ERCC4, NLGN4X, IMMP2L, EPC2, TCF4, CNOT1, TLE1, FXR1, RIMS1, FUT9, C11orf87, MMP16, RGS6, ATP2A2, CACNA1I, CNKSR2, ETF1, GRIN2A, NFATC3, TCF20, RERE, C12orf42, VRK2, SLC39A8, CACNA1C, TMTC1, MPHOSPH9, PRRG2, EP300, GIGYF2, SRPK2, MEF2C, GALNT10, PODXL, PRKD1, GRIA1, PJA1, LUZP2, GRAMD1B, BCL11B, DGKI, TLE3, CHRNA3, CUL3, MAN2A1, LRRIQ3, MAD1L1, TSNARE1, GSDME, C3orf49, PAK6, SELENOH, CLU, CD46, NRGN, DRD2, SRR, ITIH4, SDCCAG8, CSMD1, ADAMTSL3, CYP26B1, KCNV1, TBC1D5, DPP4, PTPRF, SNX19, SF3B1, SHMT2, CNTN4, ZNF804A, KCTD13, GRM3, STAG1, PLCH2, ZNF536, SATB2, DGKZ, VPS45, IGSF9B, PPP1R16B, GPM6A

Column: 41398_2018_200_MOESM3_ESM.xlsx-regioanal_cluster_V1C-STC-age-bin_1
Caption: (male divided by female) of standard deviations of expression (see Supplementary Fig. 3 and **Supplementary Dataset**)  Supplementary Dataset
Genes (100): EFNA4, DNMBP, SCG5, TEX15, ABCC4, VEZF1, HOMEZ, NGEF, KCNJ3, MAPKAPK3, GNAL, SPATA13, NR4A2, SHTN1, ZFAT, SINHCAF, CNTN1, CPT2, STEAP2, NEDD4, BBX, SCN2A, KCNMA1, AHNAK2, GRIA2, LBR, MTFMT, SLA, RETREG1, FIGN, DDX25, RNF17, CACNG3, BLM, MTBP, ZNF428, PCSK1, KLHL1, MTTP, MLEC, ANKS1A, LDB2, CIT, SLC2A1, MDGA2, CTSF, LPL, HCN1, GPRIN3, ISL1, GPLD1, CRYZ, NTSR1, SERPINI1, FAM110B, NXPH3, TSHZ3, CAMKK2, ZNF516, AMBN, CA14, FASTKD1, WSCD1, GLCCI1, AK7, WWC2, STUM, CDKL2, BRCA1, FABP3, DYNC1I1, MFNG, NSUN7, CDC6, LIX1, LMO7, RGS7, NELL2, ARHGAP20, TDRD6, CYP4X1, NDRG1, GPR22, PRICKLE2, TBC1D13, TMEM108, EBF2, EIF2B2, RUMY1, ADAMTS18, CYREN, SHCBP1, FANCD2, HIF3A, PCSK5, DLG2, GINS3, MEF2C, SLCO4C1, NECAP1

Column: 41398_2018_200_MOESM3_ESM.xlsx-regioanal_cluster_V1C-STC-age-bin_2
Caption: (male divided by female) of standard deviations of expression (see Supplementary Fig. 3 and **Supplementary Dataset**)  Supplementary Dataset
Genes (97): ICAM2, STK31, TRAF3, STAT1, ACYP1, PCMT1, RAB3C, ZNF362, ENOX1, SNAP25, ABRAXAS2, BACE1, RNF17, SPG21, TLCD3B, H3-3B, DZIP3, LRPAP1, GNG4, PPP1CB, PNMA2, RAD50, CTSO, DHX15, ARK2C, CCDC142, AP3M2, CEP70, ZNF17, MTFMT, NARS1, TMEM39A, PPP1R16B, CAPG, GNAZ, PCSK2, APEX1, GPX3, RELN, CHRM1, VSNL1, WDR7, INPP5E, LAPTM5, UBL3, CLK4, ITSN2, HPS3, TRIP10, TNFRSF25, MYO1C, GLIS3, EXTL2, MCCC2, EFS, TBC1D13, UBR5, DVL2, CIT, H2AC8, SERPINB8, TNFAIP2, MRTFB, HBB, FLT1, ZBTB4, NR4A1, CTSF, SLC2A1, RIT2, SLC25A44, ATR, JUN, RBM39, ABCD2, MRPL9, H2BC21, ZMYM1, MTREX, RPL17, MFSD11, PCID2, INTS8, IL12RB2, CREBZF, DNAH10, DDX10, ZFAT, CSDC2, BACE2, ODR4, PCSK1, XRCC2, PRKD1, DDAH1, SLCO4C1, PENK

Column: 41398_2018_200_MOESM3_ESM.xlsx-regioanal_cluster_V1C-STC-age-bin_3
Caption: (male divided by female) of standard deviations of expression (see Supplementary Fig. 3 and **Supplementary Dataset**)  Supplementary Dataset
Genes (98): ACIN1, MED21, POLR3F, ASAH1, IFTAP, MAGI1, CNNM1, TPD52L2, APEX1, UNKL, AHDC1, DZIP3, CBY1, NGLY1, INPP5E, WDR7, RAD51C, GFM2, WDR19, LRRC49, UHMK1, EIF2B2, UBA5, RIC8B, ST3GAL2, ABRAXAS2, ZNF362, CCDC88C, LARP1, TRNT1, YLPM1, COPS2, C5orf24, TRIM27, PPP1CB, PPP1CC, SDHA, LIAT1, MAPK1IP1L, MRPL9, CEPT1, NARS1, L2HGDH, BMP7, CCDC86, HCFC2, EGR2, FPGT, CLK4, PCSK1, SLC2A3, ZMYM1, SLCO4C1, RIOK2, RPL17, EARS2, RND2, TMEM214, SEC22C, QRSL1, ZBTB41, DNAJC14, SLA, PIGC, SKIC2, ARV1, DIP2A, BCO2, CAPG, H2AC8, CYP19A1, ZFAT, BBS7, RNASET2, PRDM2, ARFRP1, PACSIN2, HSPA8, BCS1L, ULK4, MAP3K9, ATL2, KCTD1, TBC1D13, ECHDC1, ZNF211, PYGO2, YAF2, OXSM, GLRX3, PENK, FOSB, UBN1, MIPOL1, B4GALNT4, UXS1, WDR5B, CEP70

Column: 41398_2018_200_MOESM3_ESM.xlsx-regioanal_cluster_V1C-STC-age-bin_4
Caption: (male divided by female) of standard deviations of expression (see Supplementary Fig. 3 and **Supplementary Dataset**)  Supplementary Dataset
Genes (100): GLT8D2, TTR, ABCA9, SLC6A4, LAMA2, LYVE1, SFXN4, C7, ANXA3, OMD, PNMA2, MRPL17, MAN1A2, ASCC1, C16orf89, SLC13A4, BMP4, GJB2, SLC22A6, OGN, EGR1, DUSP1, NETO1, NARS1, ISLR, TMEM100, KDELR3, S100A12, CEBPD, GJA1, HBZ, ANGPT2, TGFBR3, FMOD, FOS, ITIH2, COL3A1, PGM5, COL1A2, TNR, LRRTM3, KERA, MMRN1, MPZL2, ZFP36, OSR1, DSP, EGFLAM, PIK3R1, CMKLR1, BMP5, SLC6A20, PTGS2, COL6A3, LYZ, SERPIND1, EMP1, VWF, OLFML1, DCK, COL18A1, MRPL9, F13A1, CFH, HSPA8, ECM2, SLC22A8, TTLL7, CACNG2, FPGT, CRABP2, ZIC1, BMP6, APOLD1, FBLN5, TMEM176B, ACYP1, ASPN, IGF2, CREB3L2, CLDN11, SLC47A1, LUM, GPNMB, SLC6A13, ITGBL1, PTGDS, LAMC3, CCN2, SELL, CLIC6, SYT4, BNC2, CYP1B1, COLEC12, CCL2, COL1A1, PCOLCE, CDCA7L, ZMIZ2

Column: 41398_2018_200_MOESM3_ESM.xlsx-regioanal_cluster_V1C-STC-age-bin_5
Caption: (male divided by female) of standard deviations of expression (see Supplementary Fig. 3 and **Supplementary Dataset**)  Supplementary Dataset
Genes (99): RFC2, EID1, FMOD, GPM6A, RPUSD3, ISLR, HAMP, ACYP1, ITIH2, SNRPC, RAB4B, ROR2, CCL2, COL1A1, ZNF570, TIMCC, IMP4, OGN, SNAP47, SPRYD4, RABIF, ZMPSTE24, COPZ1, EIF4A1, OTUD6B, HCN1, RPL39L, YARS1, CRISPLD1, HBM, ARID5A, ACER3, SERPINE1, TGFBI, ASPN, FBXL5, NARS1, MAT2A, SLC16A3, GOLM2, CCDC24, SNRPF, OSBPL11, BAX, CNTN2, PACSIN2, ECHDC1, TRPM3, FOS, MRPL34, CA1, ICMT, EEA1, DNAJC5, S100A12, USP32, DHCR24, SERPIND1, NKIRAS1, RPL11, POMGNT1, EXOC7, TTLL7, AOC3, OGDH, CAP1, VAMP4, LRRN1, DNTTIP1, SYNJ2, STK24, RGS1, ZFP36L2, SCD5, IPO13, H2AC4, ASB8, PPME1, ZFP36, RCAN1, PTEN, COL3A1, CFH, ZNF641, OLFM2, RGL1, ANGPT2, CLPX, TCIM, KCMF1, IGF2, COL6A3, SLC35B4, F13A1, GABPA, PFKFB2, UBE2Q1, SPATA6, TSLIG3A

Column: 41398_2018_200_MOESM3_ESM.xlsx-regioanal_cluster_V1C-STC-age-bin_6
Caption: (male divided by female) of standard deviations of expression (see Supplementary Fig. 3 and **Supplementary Dataset**)  Supplementary Dataset
Genes (99): SNRPC, RPUSD3, LPL, A2ML1, NUDT21, MAD2L1BP, RGL1, ABCF2, ACER3, NFIL3, INA, TMEM59, DCUN1D3, ZMIZ2, SMIM29, YARS1, TIMCC, SNRPB, ULBP2, ZFP36, RASGRP3, QRFPR, SGK2, IPO5, PACSIN2, IDI1, COL6A3, ZDHHC13, SERPINE1, FRMD5, FASTK, SLC13A4, TRIR, NCLN, POLR1E, LCAT, LIMA1, ZNF124, PPME1, RDH14, FOXRED1, IL34, RETSAT, NIBAN2, IPO13, SERPIND1, GDAP1L1, APRT, VAMP4, CBFB, DHCR24, RDH10, MED6, RPS15A, FBL, CMKLR1, HRK, RCAN1, SP100, PTEN, CNTN2, MAT2A, MMP16, GPBP1, ITIH2, IMP4, GPM6A, CLPX, OTUD6B, DUSP2, MORC3, EIF4A1, USP32, COL1A1, GOLM2, KRCC1, NDRG1, DPH2, ECPAS, EXTL2, KIAA0319L, ANGPT2, CYRIA, AGBL1, SYT4, TRPM3, CA1, PTPRK, ABCB8, F5, AKR1C1, DUSP1, SLC41A2, ASCC1, RFC2, GSTT1, OSBPL11, SCUBE2, ISLR

Column: 41398_2018_200_MOESM3_ESM.xlsx-regioanal_cluster_V1C-STC-age-bin_8
Caption: (male divided by female) of standard deviations of expression (see Supplementary Fig. 3 and **Supplementary Dataset**)  Supplementary Dataset
Genes (99): CELSR2, SPEN, CAMTA1, IGDCC3, GRK5, DOK6, DAAM1, PCLO, CHGB, PEG10, SLC41A1, FOXP1, PPP2R3A, AASDHPPT, SSRP1, GRM5, RGS5, PSMD1, MGLL, CALN1, UBE2O, PNLDC1, EPAS1, KHDRBS1, SLC38A6, BEND4, NTSR1, TULP4, H2BC18, CYSLTR2, MRPS12, HNRNPU, MEPE, GPRC5B, USPL1, USE1, CREBBP, CDC27, ZNF589, CRYL1, ANK2, ZNF507, UPF1, SYVN1, MYH9, SPTAN1, FZD1, ZER1, RNF40, ZNF678, CLEC4A, MEF2C, OR8D2, ATG7, GTF2A1, FLNB, PTPN13, KCNB2, KBTBD7, COX10, DUSP8, PYGO1, DAGLA, TRPC4, CPNE4, YTHDF1, TC2N, FTL, NFE2L2, CHL1, PHB2, SLC6A12, PDGFRA, ZFAND5, ARHGAP20, COX16, WIPF1, GOLGA3, COBLL1, TFPT, CHRNA10, JPT1, ITPR2, CTDSP1, CHD2, EXTL3, ZFAND2A, FIBIN, FCGR2A, ATL1, VCP, MYO1C, CRIPT, STOML2, RERE, PNMA8A, TDG, AP1S1, NOTCH3

Column: 41398_2018_200_MOESM3_ESM.xlsx-regioanal_cluster_V1C-STC-age-bin_9
Caption: (male divided by female) of standard deviations of expression (see Supplementary Fig. 3 and **Supplementary Dataset**)  Supplementary Dataset
Genes (98): ADAM9, DYNC1H1, PPP4C, GRM5, SPTAN1, ASB1, NEDD9, PHB2, LMAN2, FBXW10B, TMEM179, MCC, CTNNA2, EPHA6, GOLGA3, PNLDC1, TRNAU1AP, HMGCL, TSLIG3A, SYT16, ID1, ARHGEF12, WDFY3, ZFAND2A, ATP1B3, WNT2B, ANKRD17, XPOT, MYLIP, DNAJB1, MLKL, CSMD1, ATL1, AP4M1, RBIS, CLCN3, GCLC, C1orf115, KCND2, INPP4A, IFIT5, WDR7, KIF5C, CHKA, C1orf21, LRP1, ANKRA2, PCDH17, UROS, SUCLG1, SRD5A1, POLR2F, PAM, UTRN, ATRN, ABCC5, SYNM, SYT1, MYH10, MYCBP2, UCK1, TRIM44, CDK4, SSR1, NOTCH3, ERGIC3, CXCL12, KCNA4, ALDH5A1, CKAP4, P4HA2, SLITRK3, STOML2, TPT1, ADRA1A, NCOA7, ITFG1, CGNL1, GNL1, CNTN1, CD69, GCA, CAMTA1, PPFIA3, PGM2L1, JAKMIP1, CIP2A, LRP1B, RAPGEF2, GADD45G, GOLIM4, CYB5D1, TTBK2, ZMAT5, DYRK4, ANK2, EXTL3, UBE2O

Column: 41398_2018_200_MOESM3_ESM.xlsx-regioanal_cluster_V1C-STC-age-bin_10
Caption: (male divided by female) of standard deviations of expression (see Supplementary Fig. 3 and **Supplementary Dataset**)  Supplementary Dataset
Genes (99): WDR7, H2BC5, ITFG1, KCNC2, KCNMA1, RAB11FIP4, PRKAR1A, POLR2J, CENPE, MCC, H2BC14, FRY, ASPM, ZNF701, JOSD1, NRXN2, SYT1, PRMT3, NOTCH3, KIF5C, PRICKLE1, NKAIN2, NIPA1, UBE2O, NCAM2, NEDD9, GRM5, CENPV, CD69, ZNHIT3, CNTN1, SLC23A2, POGLUT2, DLC1, COLEC12, SLITRK3, TMEM41A, LSM7, AFAP1L2, H1-2, TLN2, COMMD3, CXCL12, ATRN, PPFIBP1, NRIP3, PAM, ITPR2, SYNE1, ATAD5, DOCK9, KCNJ6, KCND2, DEPDC1B, PHB2, TRNAU1AP, H2AC6, MADD, MYLIP, JAKMIP1, ASXL2, AP4M1, CDK4, H3C10, SCN8A, DYNC1H1, MRTFB, ARMC6, ALDH5A1, B4GALT6, SYNM, PDE4DIP, CCND1, PIK3R1, TIPE3, ABCC5, KCNH5, SPTAN1, TTC38, TPD52, LRP1, PDXK, ELAPOR2, HTR7, SPTBN1, TRIM44, GPR12, CGNL1, H2BC3, MAP1A, PPP4C, GSTM1, GRIA4, PFKFB2, CIP2A, WWP1, GPX7, HDHD5, NCOA7

Column: 41398_2018_200_MOESM3_ESM.xlsx-regioanal_cluster_V1C-STC-age-bin_11
Caption: (male divided by female) of standard deviations of expression (see Supplementary Fig. 3 and **Supplementary Dataset**)  Supplementary Dataset
Genes (100): USP7, CDH11, AKR7A2, PARP2, PCDHB9, NID1, LAMA4, CSMD1, DST, TLE3, MSI2, PTPRK, SDS, SIPA1L2, NUCLEOLIN, RBBP6, NR2C2, INTS3, DMAP1, DMAC2, SPTBN1, ANTKMT, NUDT16L1, FRY, CHI3L2, EIF3G, SRGAP3, TAF15, PCDHB8, S100A8, TYW3, FN1, CACNA1C, CUEDC2, AMZ2, CXCL10, RSL1D1, SMARCD1, UBR4, WRNIP1, TAF6L, HDDC3, MLLT11, TRIM21, NAV1, PSMC4, TCEA2, TSC22D1, POLR2C, GAS2, GABRG3, NUP210, JOSD1, CUL9, OLA1, TP53BP1, STAT1, SNX3, NOTCH3, THAP11, CD69, PMAIP1, DYNC1H1, ADD2, XAB2, RIOX1, DNTTIP1, EIF6, PSMD11, IFI35, ASTN1, MAPRE2, GATD3, ARV1, GRM5, OPCML, DISP2, MRPL34, DDX60, SPTAN1, PSMB3, LDB1, KIF5C, CREBBP, COL6A2, DYRK2, INPP4B, CHD4, LRP1, FAM81A, HK1, DIP2C, TLR3, CACNA1E, SHOX2, PSMA2, FASN, KCNH5, USE1, ZMIZ1

Column: 41398_2018_200_MOESM3_ESM.xlsx-regional_cluster_PFC-MSC-age-bin_1
Caption: (male divided by female) of standard deviations of expression (see Supplementary Fig. 3 and **Supplementary Dataset**)  Supplementary Dataset
Genes (100): LMNB2, KLHL1, SPOCK1, NR4A2, FAR2, CNTN1, HTR1A, MEF2C, GLRB, CRYM, SHCBP1, CHRNB2, SNAP25, GPR22, RUMY1, SPATA13, SLC35F2, MCTP1, EME1, ELMOD1, NRXN1, FAM135B, DUSP10, NELL2, CNIH3, SLC41A2, CLTA, SNRK, MMP24, RNF17, RALYL, PGBD5, PLK2, CPEB3, ARAP3, GPR85, GRM2, IQGAP3, DSEL, FAM110B, INPPL1, NAV3, C8orf34, ABCD2, GABRA5, FGFR3, LDB2, AMBN, KHDRBS3, NOG, MCAM, LMO7, GPR37, SCN3A, CDK5, SEMA4G, COX4I1, HCN1, RUNDC3B, MAPRE3, CDH18, NFS1, SYT3, TMEM39A, SCN2A, KIF24, SLC30A4, SLC1A1, KIAA0319, PRICKLE2, NPAS3, RORB, PHACTR3, NFATC4, TRIM67, SRD5A1, VSNL1, SEMA3C, MFSD6, MARCHF3, KCNJ3, TNR, TEX2, B3GALT2, GARNL3, GSTM3, CYP4X1, DLG2, KCNK9, SLA, EBF2, SLC25A12, ACSL1, DNAJC6, ESPL1, DYNC1I1, STARD5, GPC1, DOCK3, DENND4A

Column: 41398_2018_200_MOESM3_ESM.xlsx-regional_cluster_PFC-MSC-age-bin_2
Caption: (male divided by female) of standard deviations of expression (see Supplementary Fig. 3 and **Supplementary Dataset**)  Supplementary Dataset
Genes (100): PLK2, AK7, VSNL1, DNAJC6, SNRK, B3GALT2, SLC43A2, GPC1, IL7, TNR, RALGPS1, C8orf34, CECR2, MAP3K13, CHRM1, NAV3, RNF17, ACTR8, SPOCK1, CAMKK2, SLC25A12, KIAA0319, PHACTR3, DOCK3, TEX2, RBM39, FGFR3, RIMS4, BAZ1A, GPR85, CDK5, AMBN, SRD5A1, LRRC8D, CDH18, TRAF5, ANKH, LRRC4C, LMO7, CPEB3, LFNG, MARCHF3, CLTA, FAM110B, FAM135B, ZFAND5, STAC2, RUNDC3B, SLC41A2, MMP24, DENND4A, CDK5R2, TCF12, RXRG, POPDC3, SSTR2, PLXNA4, STARD5, SORCS1, MEF2C, PTPRT, KLHL1, PGBD5, GPR22, KCNJ3, MC5R, GLIS3, PRICKLE2, MCAM, CPEB2, DYNC1I1, TRIM67, SYT3, TMEM39A, HCN1, CYP4X1, RAB3C, SLC1A1, NR4A2, ABCD2, KCTD2, COX4I1, NELL2, SAP30, GPR37, SCN2A, DHX15, ACSL1, KLHL5, DLG2, CHRNB2, MCTP1, OPRK1, SLA, SEMA3C, RUMY1, DNAH10, NFATC4, SCN3A, GANAB

Column: 41398_2018_200_MOESM3_ESM.xlsx-regional_cluster_PFC-MSC-age-bin_3
Caption: (male divided by female) of standard deviations of expression (see Supplementary Fig. 3 and **Supplementary Dataset**)  Supplementary Dataset
Genes (100): AFF4, CPLX1, RBM23, TRAPPC6B, ASB8, EIF4E, PTPN23, HARS1, ZBTB41, RAB33B, ADAM19, CBY1, SDCBP, CACNA1H, ZNRD2, S100PBP, B4GALNT4, ZNF821, CSTF3, KLF14, TRAPPC2L, BCO2, UBN1, N4BP1, SCYL3, NACC1, NBEAL1, PI4K2A, ECHDC1, VTI1B, SLC25A32, MRPL28, ATP6V1D, LRRC49, PPP1CB, FBXL12, FIG4, DAB2IP, APEX1, MAP3K9, CPEB2, CNOT8, SH3BP2, SEMA6B, DCK, GTPBP8, NARS1, RBM45, ZNF202, BCL9L, PEX12, TTR, PPIB, NR4A1, ARMC2, SUMO2, SLC9A1, PNO1, GLIPR1L2, TGFBRAP1, RXRB, MNT, PSMD12, RGS1, FICD, VPS53, INPP5E, ADAM15, ZDHHC18, PYGO2, ZNF641, GDI2, SPATA7, QRSL1, SRF, MEA1, RPL17, PSMA2, AMIGO1, CSGALNACT2, COPS2, PTEN, DVL2, RIC8B, PPP1CC, YAF2, ANKRD37, OSBPL2, PLXNA2, PSMC4, AGAP3, ATP5PF, ATR, PIGW, MTG1, LTBP3, KBTBD4, COX10, PTPRJ, ABHD2

Column: 41398_2018_200_MOESM3_ESM.xlsx-regional_cluster_PFC-MSC-age-bin_4
Caption: (male divided by female) of standard deviations of expression (see Supplementary Fig. 3 and **Supplementary Dataset**)  Supplementary Dataset
Genes (100): NT5DC3, SYT4, BHLHE40, GFRA2, CALR, ARHGAP29, ZFP36, BMP5, BMP4, YAP1, STXBP5, FMOD, DDR2, SLC22A6, COL6A3, PDE6B, LSAMP, CLDN11, SV2B, ASPN, GLG1, GLT8D2, FOS, C16orf89, PROX1, KERA, MFAP4, F13A1, NR5A2, CYP1B1, GPR176, TMEM100, ABCA9, ITIH2, PIK3R1, ALDH1A2, MAT2A, SERPIND1, EGFLAM, LUM, NID2, COL1A2, OMD, SLC22A8, PPP1CC, ISLR, ACTG2, NKIRAS1, TTLL7, SYNGR3, RRP7A, PCDH1, SLC47A1, OLFM4, BMP6, KCND2, MPZL2, SFXN4, C7, SNCA, GJB2, LRRC4C, COL3A1, FAP, PRICKLE2, CFH, GARNL3, PSMB7, KDELR3, SLC6A13, MMRN1, TES, PGM5, OLFML1, CRABP2, SLC13A4, PCOLCE, OGN, SSTR1, BNC2, C4orf33, OSR1, LYVE1, DUSP1, NPNT, SLC6A20, ANGPT2, NARS1, COL1A1, DLG2, GNAZ, CALHM5, TRAPPC4, CREB3L2, DPP6, DSP, IGF2, COLEC12, LAMA2, ADAM12

Column: 41398_2018_200_MOESM3_ESM.xlsx-regional_cluster_PFC-MSC-age-bin_5
Caption: (male divided by female) of standard deviations of expression (see Supplementary Fig. 3 and **Supplementary Dataset**)  Supplementary Dataset
Genes (100): ERCC3, CCN1, C4orf33, LSM6, CFH, FOS, OLFM2, SNN, TSLIG3A, ASB8, FOXRED1, SNRPB2, TUBGCP4, DUSP1, COL18A1, SCD5, EIF4ENIF1, INF2, BAX, SERPINE1, TCF7L1, PDXP, SLC6A13, ZMYM5, CD300A, DHCR24, STARD7, MAT2A, RGS1, MTRR, IMP4, RUSF1, VPS37B, ITIH2, OLFM4, ZFP36, RPL11, IGF2, DCUN1D3, FBXO9, CARS1, SLC27A4, C7, SNTB2, HDAC9, MCRS1, MMRN1, GOLM2, CA1, TMEM161B, VAMP4, HIF3A, OGDH, COL1A1, TMEM45A, KERA, TMEM116, NCOA5, BPNT1, SNRPA, CEP43, ZNRD2, LRRN1, CFDP1, ZNF641, ISLR, SERPIND1, MAP3K13, COL6A3, GYPB, PXN, SLC25A19, PTPRA, NKIRAS1, PTEN, DHDDS, EGLN2, ACTG2, CRABP2, FBXL5, SPG7, PPME1, TTLL7, SLC16A3, NARS1, ACYP1, POLR3D, ANGPT2, FMOD, OGN, OCIAD2, EMP3, GSK3A, ASPN, CYP1B1, COPZ1, F13A1, GPR19, UBE2Q1, EXOC7

Column: 41398_2018_200_MOESM3_ESM.xlsx-regional_cluster_PFC-MSC-age-bin_6
Caption: (male divided by female) of standard deviations of expression (see Supplementary Fig. 3 and **Supplementary Dataset**)  Supplementary Dataset
Genes (100): SLC16A3, SLC22A6, ZNF175, ADAMTSL3, RGS1, PPME1, TRAPPC4, RELL2, SAV1, GSG1, MANBA, HEBP2, MAT2A, NCOA5, SYT4, METAP1, TOP6BL, IPO13, GSK3A, SNRPB2, TRAPPC10, ZFP36, LMF1, CDR2, ARL6IP1, CA1, PDE6B, ISLR, SLC25A19, SERPIND1, DCTN5, MED9, SSBP1, HMGB2, NKIRAS1, ZNF800, ITIH2, TCF7L1, FASTKD1, COL1A1, ANGPT2, CRIPT, COL1A2, ID1, SERPINE1, ERAP2, DUSP1, CFH, RPUSD3, DCUN1D3, SYPL1, CCT5, AOC3, SBNO1, MFAP4, STRN, ASB8, CD34, ACTR3, LPL, SLC6A13, GOLM2, OCIAD2, C4orf33, SNN, CLPX, H2AC21, LIMK1, ASPN, SLC13A4, AVL9, RSRC1, NDRG1, DOK6, GFRA2, RCAN1, FMOD, ACYP1, CREB3L2, SCD5, PCYOX1, ZNF641, ASB7, TRPM3, RIPOR2, TTLL7, TMEM129, PXN, BAX, ANO4, CDKL2, GSTT1, ERCC3, COG4, COL6A3, ALOX12, ZNF473, RNMT, CYRIA, NUAK1

Column: 41398_2018_200_MOESM3_ESM.xlsx-regional_cluster_PFC-MSC-age-bin_8
Caption: (male divided by female) of standard deviations of expression (see Supplementary Fig. 3 and **Supplementary Dataset**)  Supplementary Dataset
Genes (100): TTYH1, FTL, PDGFRA, NPC2, ERCC1, MAPK6, ZFAND2A, KIT, PLAA, RAPGEF4, R3HDM1, SLC6A1, BUD31, HEPACAM, ITPR2, EDEM2, GRM5, TMED10, MLC1, DPP7, NTRK2, NR1D2, GRIA1, SPARCL1, P4HA2, CALCOCO2, SNRNP25, KRT14, TACC1, TMEM141, SLC43A3, F3, TAGLN3, ILRUN, MC5R, ERGIC3, MARCHF6, NRXN1, GPR37L1, BMPR2, COPS2, GDA, APOE, PMP2, SMUG1, APC, PCSK1, CSRNP3, UTP4, HAPLN1, NCAN, STAC, TRIM32, RTN4RL1, GPR155, APPL2, EDNRB, BASP1, SEZ6, SOX11, GRAMD2B, CDK5R1, ZNF436, NEGR1, PSMD1, SLC6A16, LRP1, TAPBPL, H2BC18, MANBAL, SEMA5A, ANK2, RAB27B, ADD1, ACBD7, ADSL, FRY, RHOT1, ARL6IP4, NEBL, TPT1, CHN1, FBN3, SPP1, RAB3C, TRPC4, CNOT1, MRPL38, ABCB1, FRAS1, DCUN1D3, TBL3, SRP72, ABCA5, JAK1, VPS13C, PPFIA2, COPE, MYH9, EML4

Column: 41398_2018_200_MOESM3_ESM.xlsx-regional_cluster_PFC-MSC-age-bin_9
Caption: (male divided by female) of standard deviations of expression (see Supplementary Fig. 3 and **Supplementary Dataset**)  Supplementary Dataset
Genes (99): KCND2, NIN, DPP8, HS1BP3, OLFM3, SPP1, SYNM, TPT1, RTN4RL1, RAB27B, PCDH20, LRP1, EDEM2, SCN2A, PRKCE, ADAMTS8, ATRN, UHMK1, RHBDD1, PFDN5, CLTC, MLKL, SNCA, CD69, ANKRD28, MYCBP2, WDR7, KCNH5, GIGYF2, MYL6B, ERGIC3, TLN2, TRIM44, ANK2, SLC2A13, FOXP4, PPFIA2, PLAA, PDXK, SCN1A, DNAJC6, TRPC4, SLC4A10, GRM5, OPCML, DGAT2, P4HA2, TMEM9B, NCOA7, TC2N, PNMA8A, SYT16, EHBP1, FRY, FILIP1, CHI3L2, KCNJ3, TM9SF3, HTR2A, ZDHHC21, KCNAB1, MED12L, DMXL2, GCNT4, GPR155, BMPR2, HACE1, ZNF277, SNRNP25, ATP2B1, ZFAND2A, KCNV1, TMEM179B, PCSK2, FXR1, ITFG1, ZMAT3, DYNC1I1, CSMD1, SEZ6, RASSF3, ATP2A2, NRXN1, GUF1, COPE, ILK, SPRED1, INPP4A, SMG1, VPS13D, SPTAN1, ARK2C, SESN3, LRRN1, HIPK3, TMEM141, MGAT4C, ERC2, GRIA2

Column: 41398_2018_200_MOESM3_ESM.xlsx-regional_cluster_PFC-MSC-age-bin_10
Caption: (male divided by female) of standard deviations of expression (see Supplementary Fig. 3 and **Supplementary Dataset**)  Supplementary Dataset
Genes (100): GPX7, CMAS, DNAJC27, BAG4, HTT, SYNJ1, PPFIBP1, PIK3R1, OAT, GABRB1, TRIM9, SLIT2, MYRIP, CHI3L2, CXCL12, MBNL2, ARFGEF2, PCDH15, WDR7, ASTN1, SLC7A14, P2RX5, MRPL43, SGMS2, FRY, RAB6B, SLITRK3, NPNT, SF3B2, GRIN3A, SERPINI1, EPDR1, TBC1D19, PAM, SYNM, LRIT1, PAN3, TRIM44, ITFG1, TRPC4, PPP1R12B, APLP2, CDH8, ATRN, ILDR2, LGI1, RORA, DUSP6, ABHD10, NEUROD2, MAPK10, CDK4, PRICKLE1, ETS1, PIK3CB, VPS13D, DNAJC6, ACADSB, ENTPD4, ZDHHC23, SEZ6, EPB41L3, KCNC2, KCND2, SLC23A2, DOCK9, RANBP17, VPS18, PCDH9, P4HA2, CXXC5, NCOA7, MADD, ACTL6A, PDXK, H2BC3, RBMS3, H1-2, KCNMA1, KIF5C, SPRY2, ZNF804B, PI4KA, SLC4A10, SIAE, TLN2, AAK1, RHBDD1, CREG2, H1-1, ANK2, KCNAB1, TCTN2, BAZ1A, PCLO, SPTBN1, SYNE1, CDH9, SCN1A, RPP21

Column: 41398_2018_200_MOESM3_ESM.xlsx-regional_cluster_PFC-MSC-age-bin_11
Caption: (male divided by female) of standard deviations of expression (see Supplementary Fig. 3 and **Supplementary Dataset**)  Supplementary Dataset
Genes (100): AKAP8L, CREBBP, NAV1, STAT1, CACNA1C, RBBP6, GPATCH8, ZMIZ1, WRNIP1, SLC37A4, FRY, CXCL10, EP400, CACNA1E, REG4, NCAM1, CD69, PSMA2, TMEM192, PPCS, CXCL11, EFCAB6, TSC22D1, RFK, USE1, NUDT16, PCDHB9, SPEN, PLA2G15, S100A8, MTMR4, KCND2, ADAM32, DYNC1H1, GABRG3, TNRC6A, TFB2M, NDUFB8, PCNT, STARD5, MX1, SAP18, CHI3L2, MAPDA, NCAN, INPP4B, NEU1, NAV2, P4HA2, SLC25A4, DNAJC19, FN1, NPNT, GAS2, PARD3, SYNJ2BP, ACIN1, ADCY1, SDS, CUEDC2, SRCAP, SPTAN1, PTPRK, ACACA, FJX1, MAPRE2, PIGK, GATAD2A, SSH2, FASN, LTAP1, ITSN1, IFI35, MYH10, LYPLAL1, UBTF, NOTCH3, TAGLN3, PAIP2, MRPL34, TFDP2, GPR135, XKR6, MAT2B, CABIN1, PLXNA2, SAMD9, CCDC91, MAP1B, TNRC6C, ACLY, RGS1, TTC1, ZNF341, KIF3B, SERPINA3, S100A9, SMARCA4, COL1A1, PKMYT1
